Paper: PMC10848945 (part 1 of 2)
Gene lists read by software from the paper's tables and supplementary files (Rummagene). Names were converted to human gene symbols, whatever the organism studied; row order is not kept.

Column: mbc-34-ar126-s002.xlsx-p97_interactors_-_DSP-Unnamed_2; mbc-34-ar126-s003.xlsx-p97_IP_LFQ_data-Gene_names
Genes (926): ABCD1, ABCD3, ABI1, ACAA2, ACACA, ACAD8, ACAD9, ACADM, ACADVL, ACAT1, ACAT2, ACBD3, ACLY, ACO2, ACOT13, ACOT9, ACSL3, ACTB, ACTL6A, ACTN1, ACTN4, ACTR2, ADAR, ADRM1, AGL, AGPS, AHCY, AHNAK, AHNAK2, AIFM1, AKAP8, AKAP8L, AKR1C2, ALDH18A1, ALDH1B1, ALDH3A2, ALDH7A1, ALDOA, ALYREF, AMBRA1, AMFR, ANKFY1, ANXA1, ANXA11, ANXA3, ANXA5, ANXA7, APMAP, APOL2, ARCN1, ARF4, ARFGAP2, ARFGAP3, ARG1, ARID1A, ARID1B, ARL2, ARMCX3, ARPC2, ARPC3, ARPC5, ASPH, ASPSCR1, ATAD3A, ATL2, ATL3, ATP1B3, ATP2A2, ATP5F1A, ATP5F1B, ATP5F1C, ATP5F1D, ATP5PB, ATP5PD, ATP5PO, ATP6AP1, ATP6V1A, ATXN2L, AUP1, BAG2, BAG4, BASP1, BCAP31, BCKDHA, BCKDK, BCS1L, BSG, BUB3, C1QBP, CAD, CALD1, CALML5, CALR, CALU, CAMSAP2, CAND1, CANX, CAP1, CAPRIN1, CAPZA1, CARM1, CASP14, CAT, CAV1, CAVIN1, CBS, CCAR2, CCDC47, CCDC51, CCT2, CCT3, CCT4, CCT5, CCT6A, CCT7, CCT8, CD44, CDKN2AIP, CFL1, CHCHD3, CKAP4, CLIC1, CLPB, CLPP, CLPX, CLTC, CLU, CNN2, COL12A1, COL4A2, COL5A1, COLGALT1, COPA, COPB1, COPB2, COPE, COPG1, COPG2, COPS3, COPS4, COPS5, COPS6, COPS8, COPZ1, CPNE8, CPS1, CPSF1, CPSF6, CPSF7, CPT1A, CRTAP, CS, CSE1L, CSRP1, CSTF1, CSTF3, CTNNA1, CTNND1, CTPS1, CTPS2, CTSD, CTSZ, CTTN, CUL1, CUL2, CUL4A, CYC1, DAP3, DARS1, DARS2, DAZAP1, DCAF1, DCD, DDB1, DDOST, DDX1, DDX17, DDX21, DDX28, DDX42, DDX46, DDX5, DECR1, DERL1, DHCR7, DHX15, DHX30, DHX9, DIABLO, DLAT, DLD, DLST, DNAJA1, DNAJA3, DNAJB11, DNAJB12, DNAJB14, DNAJB2, DNAJC10, DNAJC13, DNM1L, DPF2, DPM1, DPYSL2, DPYSL3, DSC1, DSG1, DSP, DSTN, DUT, DYNC1H1, DYNC1I2, ECH1, ECHS1, EEA1, EEF1D, EEF1G, EEF2, EFTUD2, EHD2, EIF2S1, EIF3A, EIF3B, EIF3E, EIF3F, EIF3H, EIF3I, EIF3L, EIF4A1, EIF4A3, EIF4B, EIF4G1, EIF4H, ELAVL1, ELOB, ELOC, EMC1, EMC2, EMD, ENO1, EPPK1, EPRS1, ERAL1, ERGIC1, ERGIC2, ERGIC3, ERLEC1, ERLIN1, ERLIN2, ERP29, ERP44, ESYT1, ESYT2, ETFA, ETFB, EWSR1, EXOSC2, EXOSC4, EZR, FAF1, FAF2, FAM120A, FAM8A1, FAP, FASN, FASTKD2, FASTKD4, FBLN5, FDPS, FH, FKBP10, FKBP9, FLNA, FLNB, FSCN1, FTH1, FUBP1, FUBP3, FUS, G6PD, GADD45GIP1, GALNT2, GALNT7, GANAB, GAPDH, GBA1, GBE1, GCDH, GET3, GFM1, GIPC1, GLG1, GLIPR2, GLS, GMPS, GNAI2, GNB2, GOLGA2, GOLGA3, GOLPH3, GOSR2, GOT2, GPD2, GPI, GPS1, GPX8, GRHPR, GRN, GRSF1, GSTK1, GSTP1, GTF2I, GTPBP10, HACD3, HADHA, HADHB, HDAC2, HDLBP, HERPUD1, HGS, HLA-A, HMOX2, HNRNPA0, HNRNPA2B1, HNRNPA3, HNRNPAB, HNRNPC, HNRNPD, HNRNPDL, HNRNPF, HNRNPH1, HNRNPH2, HNRNPH3, HNRNPK, HNRNPL, HNRNPM, HNRNPR, HNRNPU, HNRNPUL1, HPRT1, HSD17B10, HSD17B4, HSDL2, HSP90AA1, HSP90B1, HSPA4, HSPA5, HSPA8, HSPA9, HSPB1, HSPD1, HSPE1, HSPG2, HSPH1, HUWE1, HYOU1, IARS1, IARS2, IDH3A, IDH3B, IGF2BP1, IGF2BP3, IGF2R, IKBIP, ILF2, ILF3, IMMT, IMPDH2, IP6K1, IPO5, IPO7, IQGAP1, ITGA11, ITGB1, ITGB4, ITPR1, IVD, JUP, KARS1, KHDRBS1, KHSRP, KIF4A, KIF5B, KPNA1, KPNA2, KPNB1, KRT1, KRT18, KTN1, L1CAM, LANCL1, LARP1, LARS1, LARS2, LASP1, LDHA, LDHB, LEMD2, LGALS3BP, LMAN1, LMAN2, LMNA, LONP1, LOX, LOXL2, LPCAT1, LRP1, LRPPRC, LRRC59, LSS, M6PR, MACROD1, MAGED2, MAGT1, MAP1B, MAP4, MAP7, MARCKS, MAT2A, MAT2B, MATR3, MBNL1, MCAM, MCAT, MCCC2, MCM2, MCM3, MCM4, MCM5, MCM6, MCM7, MDH2, ME2, MRPL1, MRPL11, MRPL13, MRPL14, MRPL15, MRPL16, MRPL17, MRPL18, MRPL19, MRPL20, MRPL21, MRPL22, MRPL23, MRPL3, MRPL37, MRPL38, MRPL39, MRPL4, MRPL43, MRPL46, MRPL47, MRPL48, MRPL49, MRPL9, MRPS11, MRPS15, MRPS16, MRPS18A, MRPS18B, MRPS2, MRPS22, MRPS23, MRPS25, MRPS26, MRPS27, MRPS28, MRPS30, MRPS31, MRPS34, MRPS35, MRPS5, MRPS6, MRPS7, MRPS9, MSN, MT-CO2, MTDH, MTERF3, MTHFD1, MTHFD1L, MVP, MYH9, MYL6, MYO1C, MYO1E, MYOF, NACA, NAGK, NAPA, NASP, NCBP2, NCLN, NDUFS1, NDUFS3, NFS1, NGLY1, NIPSNAP2, NNT, NOA1, NONO, NPLOC4, NPM1, NQO1, NSFL1C, NSUN2, NSUN4, NT5DC2, NUB1, NUCLEOLIN, NUDC, NUDT21, NUMA1, NUP155, NUP160, NUP210, NUP43, OGDH, OGT, OS9, OXCT1, P3H1, P3H3, P4HA1, P4HA2, P4HB, PABPC4, PABPN1, PAICS, PARP1, PC, PCBP1, PCMT1, PCNA, PCYOX1, PDCD6, PDCD6IP, PDE12, PDHA1, PDHB, PDHX, PDIA3, PDIA4, PDIA6, PDP1, PDPR, PDXK, PFKP, PFN1, PGK1, PGRMC1, PGRMC2, PHB1, PHB2, PHGDH, PKM, PLAA, PLD3, PLEC, PLOD1, PLOD2, PLOD3, PLS3, PMPCB, PNP, PNPT1, PODXL, POFUT2, POLDIP2, POLR2A, POLR2B, POLR2E, POLR2H, POLRMT, PON2, POR, PPIA, PPIB, PPP1CA, PPP1CB, PPP1R7, PPP2R1A, PRADC1, PRDX1, PRDX2, PRDX3, PRDX4, PRDX6, PRKAR1A, PRKCSH, PRKDC, PRMT1, PRMT5, PRMT6, PRPF19, PRPF3, PRPF39, PRPF6, PRPF8, PSAP, PSMA1, PSMA2, PSMA3, PSMA4, PSMA5, PSMA6, PSMA7, PSMB1, PSMB3, PSMB4, PSMB5, PSMB6, PSMB7, PSMC1, PSMC2, PSMC3, PSMC4, PSMC5, PSMC6, PSMD1, PSMD11, PSMD12, PSMD13, PSMD14, PSMD2, PSMD3, PSMD4, PSMD5, PSMD6, PSMD7, PSMD8, PSME3, PTBP1, PTCD2, PTCD3, PTRH2, PUF60, PXDN, PYCR1, PYCR2, QKI, RAB10, RAB14, RAB18, RAB1B, RAB32, RAB3GAP2, RAB5A, RAB5C, RAB7A, RABL3, RACK1, RAD23B, RAD50, RAE1, RALY, RAMAC, RAN, RARS1, RBBP4, RBM14, RBM17, RBM39, RBX1, RCN1, RDH11, RECQL, REEP5, RFC3, RFC4, RFC5, RNF170, RNF185, RNF213, RNF5, RNMT, RPA1, RPL11, RPL22, RPL7, RPN1, RPN2, RPS11, RPS12, RPS13, RPS14, RPS15A, RPS16, RPS17, RPS18, RPS19, RPS20, RPS3, RPS3A, RPS4X, RPS5, RPS7, RPSA, RPUSD3, RRBP1, RTCB, RTN3, RTN4, RTRAF, RUVBL1, RUVBL2, SACM1L, SCAMP3, SCFD1, SCYL1, SCYL2, SDCBP, SDHA, SEC16A, SEC22B, SEC23A, SEC23B, SEC23IP, SEC24A, SEC24B, SEC24C, SEC24D, SEC31A, SEC61B, SEL1L, SELENOK, SELENOS, SEPTIN9, SERBP1, SERPINB6, SERPINH1, SF1, SF3A1, SF3A2, SF3A3, SF3B1, SF3B2, SF3B3, SFN, SFPQ, SFXN1, SFXN3, SH3BP4, SHMT2, SLC16A1, SLC1A5, SLC25A1, SLC25A11, SLC25A13, SLC25A3, SLC25A5, SLC25A6, SLC2A1, SLC3A2, SLC7A5, SMARCA2, SMARCA4, SMARCB1, SMARCC1, SMARCC2, SMARCD1, SMARCD2, SMARCE1, SMC1A, SMC2, SMC3, SMC4, SMU1, SND1, SNRNP200, SNRPA, SNRPA1, SNRPC, SNRPD2, SNRPD3, SNX1, SNX9, SOD2, SPTAN1, SPTBN1, SPTLC1, SQSTM1, SRI, SRPRA, SRPRB, SRRM2, SRRT, SRSF1, SRSF3, SRSF7, SRSF9, SS18, SS18L1, SSBP1, SSR4, STIP1, STOM, STOML2, STRAP, STT3B, STUB1, STX7, SUCLA2, SUCLG1, SUCLG2, SUPT5H, SVIP, SYNCRIP, SYVN1, TACO1, TAF15, TAGLN2, TALDO1, TARS1, TBL2, TCERG1, TCP1, TECR, TFB1M, TFB2M, TFG, TFRC, TGFBI, THEM6, THOC6, TIA1, TIAL1, TIMM44, TIMM50, TKT, TLN1, TMED10, TMED9, TMEM259, TMEM33, TMPO, TMUB1, TMX1, TNPO1, TNRC6B, TOMM70, TOP2A, TPI1, TPM1, TPM3, TPM4, TPR, TRAFD1, TRAP1, TRIM21, TRIM26, TRIM28, TRMT10C, TRNAU1AP, TRUB2, TUBA1B, TUBA4A, TUBB, TUBB4B, TUFM, TXNDC5, U2AF2, U2SURP, UBA1, UBAC2, UBAP2, UBAP2L, UBE2J1, UBE4A, UBE4B, UBL4A, UBL7, UBQLN1, UBQLN2, UBQLN4, UBR4, UBXN1, UBXN2A, UBXN2B, UBXN4, UBXN6, UBXN7, UBXN8, UCHL5, UFD1, UGGT1, UQCRC1, UQCRC2, USO1, USP14, USP5, USP9X, VAPB, VARS1, VARS2, VAT1, VCL, VCP, VCPIP1, VDAC1, VDAC2, VIM, VPS35, VTI1B, VWA8, WASF2, XRCC5, XRCC6, XRN2, YARS2, YBX1, YLPM1, YME1L1, YTHDF2, YTHDF3, YWHAB, YWHAE, YWHAG, YWHAH, YWHAZ, ZC3HAV1, ZFR, ZNF207, ZNF326

Column: mbc-34-ar126-s002.xlsx-p97_interactors_-_DSP-Unnamed_11; mbc-34-ar126-s003.xlsx-p97_IP_LFQ_data-Gene_names_2
Genes (367): ACLY, ACTB, ACTL6A, ACTN4, AGO2, AGO3, AHCY, AHNAK, AIFM1, ALDOA, ANXA1, ANXA7, ARCN1, ARG1, ARID1A, ARID1B, ASPSCR1, ATAD3A, ATP5F1A, ATP5F1B, ATXN2L, BAG4, BASP1, CAD, CALD1, CALML5, CALR, CAMSAP2, CAPRIN1, CAPZA1, CASP14, CAV1, CAVIN1, CAVIN3, CCT2, CCT3, CCT4, CCT6A, CCT8, CDKN2AIP, CFL1, CKAP4, CLIC1, CLTC, COPA, COPB2, COPG1, COX4I1, CPS1, CPSF6, CPSF7, CRBN, CTPS1, CTTN, CUL2, DAP3, DARS1, DAZAP1, DBN1, DCD, DDB1, DDOST, DDX1, DDX17, DDX5, DHX30, DHX9, DLST, DNAJA1, DNAJC10, DPF2, DPYSL3, DSC1, DSP, DUT, DYNC1H1, DYNC1I2, EDIL3, EEF1D, EEF1G, EEF2, EIF3F, EIF3I, EIF3L, EIF4A1, EIF4B, ELOB, ENDOD1, ENO1, EPPK1, EPRS1, ERAL1, ERLIN1, EWSR1, EYA4, EZR, FAF2, FAM120A, FAM8A1, FASN, FKBP4, FLNA, FLNB, FSCN1, FUBP1, FUS, G6PD, GAPDH, GBE1, GCN1, GIPC1, GNAI2, GNB2, GOLGA3, GOT2, GPN1, GRN, GRPEL1, HADHA, HADHB, HNRNPA0, HNRNPA2B1, HNRNPA3, HNRNPAB, HNRNPC, HNRNPD, HNRNPDL, HNRNPF, HNRNPH1, HNRNPH2, HNRNPH3, HNRNPK, HNRNPL, HNRNPM, HNRNPR, HNRNPU, HNRNPUL1, HSP90AA1, HSP90B1, HSPA5, HSPA8, HSPA9, HSPB1, HSPD1, HSPE1, IGF2BP1, IGF2BP3, ILF2, IMPDH2, IQGAP1, JUP, KARS1, KHDRBS1, KHSRP, KIF7, KLHL13, KLHL22, KPNA1, KPNA2, KPNB1, KRT1, KRT18, KTN1, LANCL1, LARP1, LDHA, LDHB, LGALS1, LGALS3BP, LIMA1, LMNA, LOX, LUZP1, LYZ, MAP4, MATR3, MRPL38, MRPS2, MRPS22, MRPS23, MRPS27, MRPS28, MRPS7, MRPS9, MSN, MVP, MYH9, MYL6, MYO1C, NONO, NPLOC4, NSFL1C, NUCLEOLIN, NUDC, NUDT21, NUP214, NUP88, OSBPL3, P3H1, P4HB, PABPC4, PABPN1, PAICS, PALLD, PAPSS1, PCBP1, PCID2, PCMT1, PDAP1, PDCD6IP, PDE12, PDIA3, PEF1, PFN1, PGK1, PHB1, PHB2, PHGDH, PHLDB2, PKM, PLEC, PLOD1, PLOD2, PLOD3, PNMA2, POLR2A, POLR2B, POLR2C, POLR2E, PPP1CB, PPP1R12A, PPP1R7, PPP2R1A, PRDX1, PRKCSH, PRKDC, PRMT1, PRPF39, PSMA6, PSMB6, PSMC2, PSMD11, PSME3, PUF60, RACK1, RARS1, RBM14, RBM39, RNMT, RPA1, RPL22, RPL27, RPL30, RPL35A, RPL7, RPN1, RPS11, RPS12, RPS14, RPS15A, RPS19, RPS20, RPS21, RPS3, RPS3A, RPSA, RTCB, RUVBL1, RUVBL2, S100A8, S100A9, SART3, SCYL1, SCYL2, SDHA, SEC16A, SEC23A, SEC23B, SEC24B, SEC24C, SEC31A, SERBP1, SFPQ, SFXN3, SH3BP4, SLC16A1, SLC25A13, SLC25A3, SLC25A5, SLC3A2, SLC7A5, SMARCA2, SMARCA4, SMARCB1, SMARCC1, SMARCC2, SMARCD2, SMARCD3, SMARCE1, SMC4, SNRNP200, SNRPA, SNRPD2, SNRPD3, SNX9, SPECC1, SPTAN1, SPTBN1, SRI, SS18, SS18L1, STIP1, STOM, STOML2, SYVN1, TAF15, TAGLN2, TCP1, TFG, TFRC, TIA1, TIAL1, TKT, TLN1, TMOD3, TNRC6A, TNRC6B, TPI1, TPM1, TPM3, TPM4, TRAFD1, TRAP1, TRIM21, TRIP13, TRNAU1AP, TUBA1B, TUBA4A, TUBB, TUBB4B, TUBB6, TUFM, TXNDC5, U2AF2, UBAC2, UBAP2, UBAP2L, UBXN2A, UBXN6, UFD1, UQCRC1, UQCRC2, USP9X, VCL, VCP, VDAC1, VIM, XRCC5, XRCC6, XRN2, YTHDF2, YTHDF3, YWHAB, YWHAE, YWHAG, YWHAZ, ZNF451

Column: mbc-34-ar126-s002.xlsx-MYOF_interactors_DSP-Gene_names
Genes (1447): A2M, AASDHPPT, ABCB6, ABCB7, ABCC1, ABCD1, ABCD3, ABI1, ACAA1, ACAA2, ACACA, ACAD11, ACAD8, ACAD9, ACADM, ACADVL, ACAT1, ACAT2, ACBD3, ACLY, ACO2, ACOT13, ACOT8, ACOT9, ACOX1, ACOX3, ACSF3, ACSL3, ACTB, ACTL6A, ACTN1, ACTN4, ACTR1A, ACTR2, ACTR3, ADAM9, ADAR, ADRM1, AFG2A, AFG2B, AFG3L2, AGL, AGMAT, AGO2, AGPS, AGRN, AHCY, AHNAK, AHNAK2, AIFM1, AIMP1, AIRIM, AK2, AKAP1, AKAP12, AKR1C1, AKR1C2, AKR1C3, ALDH18A1, ALDH1B1, ALDH3A2, ALDH7A1, ALDOA, ALYREF, ANAPC1, ANAPC7, ANKFY1, ANKHD1, ANXA1, ANXA11, ANXA3, ANXA5, ANXA6, ANXA7, AP1B1, AP1M1, AP1S1, AP2A1, AP3M1, AP3S1, APEH, APEX1, API5, APMAP, APOL2, AQR, ARCN1, ARF4, ARFGAP2, ARFGAP3, ARFIP1, ARG1, ARHGEF2, ARID1A, ARID1B, ARL2, ARL8A, ARMCX3, ARPC1B, ARPC2, ARPC3, ASCC3, ASNS, ASPH, ATAD1, ATAD3A, ATAD3B, ATG9A, ATP1B3, ATP2A2, ATP5F1A, ATP5F1B, ATP5F1C, ATP5F1D, ATP5ME, ATP5MG, ATP5PB, ATP5PD, ATP5PO, ATP6AP1, ATP6AP2, ATP6V0D1, ATP6V1A, ATP6V1G1, ATXN2L, AUP1, AXL, B2M, B3GLCT, BABAM1, BABAM2, BAG4, BASP1, BCAP31, BCKDHA, BCKDHB, BCKDK, BCL7C, BCL9, BCS1L, BLMH, BRK1, BSG, BST2, BUB3, BZW1, C1QBP, C8B, CAD, CALD1, CALML5, CALR, CALU, CAMK2D, CAMK2G, CAND1, CANX, CAP1, CAPRIN1, CAPZA1, CAPZB, CARM1, CARS2, CASP14, CAT, CAV1, CAVIN1, CAVIN3, CBR1, CBX3, CCAR1, CCAR2, CCDC127, CCDC47, CCDC80, CCNK, CCT2, CCT3, CCT4, CCT5, CCT6A, CCT7, CCT8, CD59, CDC16, CDC27, CDC37, CDC42, CDC5L, CDIPT, CDK5RAP3, CDKN2A, CDKN2AIP, CDKN2C, CDSN, CFH, CFL1, CHCHD3, CHD4, CKAP4, CKAP5, CLIC1, CLN6, CLPB, CLPP, CLPTM1L, CLPX, CLTA, CLTB, CLTC, CLU, CNBP, CNN3, CNOT1, CNOT12, CNOT2, CNP, CNPY2, CNPY3, CNPY4, CNTNAP1, COA3, COASY, COL12A1, COL1A1, COL2A1, COL4A1, COL4A2, COL5A1, COL8A1, COLGALT1, COPA, COPB1, COPB2, COPE, COPG1, COPS2, COPS3, COPS4, COPS5, COPS6, COPS7A, COPS8, COPZ1, COX20, COX4I1, COX5A, COX5B, COX6C, COX7A2, COXFA4, CPD, CPNE1, CPNE8, CPOX, CPS1, CPSF1, CPSF6, CPSF7, CPT1A, CPT2, CRAT, CRIP2, CRTAP, CRYZ, CS, CSDE1, CSE1L, CSNK2A2, CSRP1, CSTF1, CSTF2, CTNNA1, CTNNB1, CTNNBL1, CTNND1, CTPS1, CTSC, CTSD, CTSZ, CTTN, CUL2, CUL4A, CWC15, CYB5R3, CYC1, CYCS, CYFIP1, DAB2, DAP3, DARS1, DARS2, DAZAP1, DBNL, DBT, DCD, DCTN1, DCTPP1, DDB1, DDOST, DDRGK1, DDX1, DDX17, DDX21, DDX23, DDX42, DDX46, DDX5, DECR1, DECR2, DHCR7, DHTKD1, DHX15, DHX30, DHX8, DHX9, DIABLO, DIAPH1, DLAT, DLD, DLST, DNAJA1, DNAJA2, DNAJA3, DNAJB1, DNAJB11, DNAJC10, DNAJC11, DNAJC13, DNAJC3, DNAJC7, DNM1L, DNMT1, DPF2, DPM1, DPT, DPYSL2, DPYSL3, DSC1, DSG1, DSP, DSTN, DTYMK, DUT, DYNC1H1, DYNC1I2, DYNC1LI1, ECH1, ECHDC1, ECHS1, ECI2, ECSIT, EDEM3, EDIL3, EEA1, EEF1B2, EEF1D, EEF1G, EEF2, EFCAB14, EFTUD2, EGFR, EHBP1L1, EHD1, EHD2, EHD4, EIF2S1, EIF3A, EIF3B, EIF3D, EIF3E, EIF3F, EIF3G, EIF3I, EIF3J, EIF3K, EIF3L, EIF4A1, EIF4A3, EIF4B, EIF4E, EIF4G1, EIF4H, ELAC2, ELAVL1, ELOB, ELOC, ELP1, ELP3, EMC1, EMC2, EMD, ENO1, EPHX1, EPPK1, EPRS1, ERAL1, ERGIC1, ERGIC2, ERH, ERLIN1, ERLIN2, ERO1A, ERP29, ERP44, ESYT1, ESYT2, ETFA, ETFB, ETV6, EWSR1, EXOC4, EXOSC2, EXOSC6, EXOSC9, EZR, FAF2, FAM120A, FAP, FARS2, FARSA, FASN, FASTKD2, FASTKD3, FASTKD4, FASTKD5, FAT1, FBLN1, FBLN5, FBXO28, FDPS, FECH, FEN1, FERMT2, FH, FIS1, FKBP10, FKBP2, FKBP4, FKBP9, FLII, FLNA, FLNB, FLNC, FLOT1, FN1, FN3KRP, FSCN1, FTH1, FUBP1, FUBP3, FUS, G3BP1, G3BP2, G6PD, GADD45GIP1, GALNT2, GALNT7, GANAB, GAPDH, GAPVD1, GART, GATAD2B, GBA1, GBE1, GCDH, GCN1, GEMIN5, GFER, GFM1, GFM2, GGCX, GIGYF2, GIPC1, GLA, GLB1, GLG1, GLS, GLUL, GMPS, GNA13, GNAI2, GNAI3, GNAS, GNB2, GNE, GNG12, GOLGA2, GOLGA7, GOLPH3, GOT2, GPD2, GPI, GPN1, GPS1, GPX1, GPX8, GRHPR, GRN, GRPEL1, GRSF1, GSR, GSTK1, GSTP1, GTF2I, GTPBP10, GYS1, H1-2, H4C1, HACL1, HADH, HADHA, HADHB, HAT1, HAX1, HDAC2, HDGF, HDHD5, HDLBP, HEXA, HEXB, HGS, HIBADH, HIBCH, HINT2, HK1, HLA-A, HLA-B, HLA-C, HMGCL, HNRNPA0, HNRNPA2B1, HNRNPA3, HNRNPAB, HNRNPC, HNRNPD, HNRNPDL, HNRNPF, HNRNPH1, HNRNPH2, HNRNPH3, HNRNPK, HNRNPL, HNRNPM, HNRNPR, HNRNPU, HNRNPUL1, HP1BP3, HSD17B10, HSD17B12, HSD17B4, HSD17B8, HSDL2, HSP90AA1, HSP90B1, HSPA4, HSPA4L, HSPA5, HSPA8, HSPA9, HSPB1, HSPD1, HSPE1, HSPG2, HSPH1, HTRA2, HUWE1, HYOU1, IARS1, IARS2, IDH1, IDH2, IDH3A, IDH3B, IDH3G, IGF2BP1, IGF2BP3, IGF2R, IGL, IGSF10, IKBIP, ILF2, ILF3, IMMT, IMPDH2, INF2, INPP5K, IPO5, IPO7, IPO9, IQGAP1, ITGA11, ITGA5, ITGB1, ITGB4, ITPR1, IVD, JUP, KARS1, KCTD12, KGD4, KHDRBS1, KHDRBS3, KHSRP, KIF2A, KIF4A, KIF5B, KLHDC10, KNSTRN, KPNA1, KPNA2, KPNA3, KPNA4, KPNA6, KPNB1, KRT1, KRT18, KTN1, L1CAM, LAMA5, LAMC1, LAMTOR1, LANCL1, LARP1, LARP4, LARS1, LARS2, LASP1, LDB1, LDHA, LDHB, LGALS1, LGALS3BP, LMAN1, LMAN2, LMF2, LMNA, LMNB1, LMO7, LONP1, LOX, LOXL2, LPL, LRBA, LRP1, LRPAP1, LRPPRC, LRRC59, LRRC8A, LUC7L3, LYZ, MAGED2, MAGT1, MALSU1, MAMDC2, MANF, MAP1B, MAP4, MAP7, MAPK1, MAPRE1, MARCKS, MARS2, MAT2A, MAT2B, MATR3, MCAM, MCAT, MCCC1, MCCC2, MCM2, MCM3, MCM4, MCM5, MCM6, MCM7, MDH1, MDH2, MDN1, ME2, MESD, MFF, MGST1, MIEF1, MIF, MLEC, MMUT, MOCOS, MOGS, MON2, MRM1, MRM3, MRPL1, MRPL11, MRPL13, MRPL14, MRPL15, MRPL17, MRPL18, MRPL19, MRPL20, MRPL21, MRPL22, MRPL23, MRPL24, MRPL27, MRPL28, MRPL3, MRPL30, MRPL32, MRPL34, MRPL37, MRPL38, MRPL39, MRPL4, MRPL40, MRPL41, MRPL43, MRPL44, MRPL45, MRPL46, MRPL47, MRPL48, MRPL49, MRPL50, MRPL51, MRPL53, MRPL55, MRPL58, MRPL9, MRPS10, MRPS11, MRPS12, MRPS14, MRPS15, MRPS16, MRPS18A, MRPS18B, MRPS2, MRPS21, MRPS22, MRPS23, MRPS24, MRPS25, MRPS26, MRPS27, MRPS28, MRPS30, MRPS31, MRPS33, MRPS34, MRPS35, MRPS5, MRPS6, MRPS7, MRPS9, MRRF, MSN, MT-CO2, MTAP, MTCH2, MTDH, MTERF3, MTG1, MTG2, MTHFD1, MTHFD1L, MTHFD2, MTOR, MTPAP, MTREX, MVP, MYDGF, MYH14, MYH9, MYL6, MYO1C, MYO1E, MYOF, MYORG, NACA, NADK2, NAP1L4, NAPA, NARS1, NASP, NCAPD2, NCBP1, NCBP2, NCKAP1, NCLN, NCOA5, NCSTN, NDUFA10, NDUFA12, NDUFA13, NDUFA2, NDUFA6, NDUFA7, NDUFA8, NDUFAF3, NDUFAF7, NDUFB1, NDUFB10, NDUFB4, NDUFB5, NDUFB6, NDUFB7, NDUFB8, NDUFB9, NDUFS1, NDUFS2, NDUFS3, NDUFS5, NDUFS6, NDUFS7, NELFB, NFS1, NHERF1, NHP2, NIBAN2, NME3, NME4, NME6, NNT, NOA1, NOMO1, NONO, NPM1, NQO1, NSF, NSUN2, NSUN4, NT5DC2, NTPCR, NUCLEOLIN, NUDC, NUDT21, NUDT5, NUMA1, NUP155, NUP160, NUP210, NUP214, NUP50, OAT, OCIAD1, OCIAD2, OGDH, OGT, OLFML2A, OPA1, OXCT1, P3H1, P3H2, P3H3, P4HA1, P4HA2, P4HB, PABPC4, PABPN1, PAFAH1B1, PAICS, PAIP1, PAPSS1, PARK7, PARP1, PARP4, PC, PCBP1, PCBP2, PCCB, PCK2, PCMT1, PCNA, PCNT, PCSK9, PDCD4, PDCD6, PDCD6IP, PDE12, PDHA1, PDHB, PDIA3, PDIA4, PDIA6, PDK1, PDK3, PDLIM5, PDP1, PDPR, PDS5A, PDXDC1, PDXK, PEBP1, PEF1, PEX1, PEX13, PEX14, PEX5, PFAS, PFDN2, PFKP, PFN1, PFN2, PGAM5, PGK1, PGRMC2, PHB1, PHB2, PHF5A, PHKA2, PHKB, PHKG2, PIGK, PIGS, PIMREG, PIN1, PITRM1, PKM, PLA2G4A, PLAA, PLD3, PLEC, PLOD1, PLOD2, PLOD3, PLS3, PLXDC2, PLXNB2, PMPCA, PMPCB, PNKD, PNP, PNPT1, PODXL, POFUT1, POFUT2, POGLUT2, POLA1, POLD1, POLDIP2, POLDIP3, POLG, POLR1C, POLR2A, POLR2B, POLR2C, POLR2E, POLR2H, POLRMT, PON2, POP7, PPA1, PPA2, PPIA, PPIB, PPIL1, PPME1, PPP1CA, PPP1CB, PPP2CA, PPP2R1A, PPP6C, PRADC1, PRDX1, PRDX2, PRDX3, PRDX4, PRDX5, PRDX6, PRKAR1A, PRKCSH, PRKDC, PRMT1, PRMT5, PRMT6, PROCR, PRPF19, PRPF31, PRPF39, PRPF4, PRPF6, PRPF8, PRPS1, PRPSAP1, PRRC2C, PRUNE2, PSAP, PSMA1, PSMA3, PSMA4, PSMA5, PSMA6, PSMA7, PSMB1, PSMB2, PSMB4, PSMB5, PSMB6, PSMC1, PSMC2, PSMC4, PSMC5, PSMC6, PSMD1, PSMD11, PSMD13, PSMD14, PSMD2, PSMD3, PSMD4, PSMD6, PSMD7, PSMD8, PSME3, PSMG1, PSPC1, PTBP1, PTCD2, PTCD3, PTGES2, PTGR3, PTPMT1, PTPN23, PTRH1, PTRH2, PUF60, PUS1, PXDN, PYCR1, PYCR2, PYGL, QKI, RAB10, RAB11FIP1, RAB14, RAB18, RAB1A, RAB31, RAB32, RAB34, RAB35, RAB3GAP1, RAB3GAP2, RAB5C, RAB6A, RAB7A, RAB8A, RABL3, RACK1, RAD50, RAE1, RALY, RAMAC, RAN, RARS1, RAVER1, RBBP4, RBBP7, RBM10, RBM12, RBM14, RBM26, RBM3, RBM39, RBM4, RBM42, RBMX, RBX1, RCC1, RCC1L, RCC2, RCN1, RCN2, RDH11, RDX, RECQL, RFC2, RFC3, RFC4, RFC5, RFX1, RHEB, RHOA, RMDN3, RNF13, RNF167, RNF213, RNF5, RNMT, ROCK2, RPA1, RPA2, RPL11, RPL12, RPL22, RPL23, RPL23A, RPL24, RPL27, RPL30, RPL35, RPL35A, RPL38, RPL5, RPL7, RPLP2, RPN1, RPN2, RPS11, RPS12, RPS13, RPS14, RPS15, RPS15A, RPS16, RPS17, RPS18, RPS19, RPS20, RPS21, RPS23, RPS25, RPS27, RPS27A, RPS3, RPS3A, RPS4X, RPS5, RPSA, RPUSD3, RPUSD4, RRBP1, RRM1, RTCB, RTN3, RTN4, RTRAF, RUFY1, RUVBL1, RUVBL2, S100A11, S100A9, SACM1L, SAP18, SARNP, SART3, SCAMP3, SCCPDH, SCFD1, SCO1, SCP2, SCRIB, SCYL1, SDCBP, SDF2, SDF2L1, SDF4, SDHA, SDHAF2, SDHB, SEC13, SEC16A, SEC22B, SEC23A, SEC23B, SEC23IP, SEC24A, SEC24B, SEC24C, SEC24D, SEC31A, SEC61B, SEH1L, SEL1L, SELENOS, SEPTIN7, SEPTIN9, SERBP1, SERPINH1, SF1, SF3A1, SF3A2, SF3A3, SF3B1, SF3B2, SF3B3, SFN, SFPQ, SFXN1, SFXN3, SH3GL1, SHMT2, SKIC3, SKIC8, SLC16A1, SLC1A5, SLC25A1, SLC25A11, SLC25A13, SLC25A20, SLC25A22, SLC25A29, SLC25A3, SLC25A5, SLC25A6, SLC35A4, SLC3A2, SLC7A5, SLIRP, SMAD2, SMARCA2, SMARCA4, SMARCB1, SMARCC1, SMARCC2, SMARCD1, SMARCD2, SMARCD3, SMARCE1, SMC1A, SMC2, SMC3, SMC4, SMOC1, SNAP29, SNAPIN, SND1, SNRNP200, SNRNP40, SNRNP70, SNRPA, SNRPC, SNRPD1, SNRPD2, SNRPD3, SNRPE, SNRPF, SNU13, SNX1, SNX2, SNX3, SNX9, SORD, SPAG5, SPCS2, SPCS3, SPTAN1, SPTBN1, SQSTM1, SRI, SRP14, SRP19, SRP68, SRP72, SRPRA, SRPRB, SRRM2, SRRT, SRSF1, SRSF11, SRSF2, SRSF3, SRSF6, SRSF7, SS18, SS18L1, SSB, SSBP1, SSBP3, SSR1, SSR4, STAM, STAM2, STAT1, STAT3, STIP1, STK4, STMN1, STOM, STOML2, STRAP, STT3B, STX7, STXBP3, SUB1, SUCLA2, SUCLG1, SUCLG2, SUMF2, SUPT16H, SUPT5H, SUPT6H, SUPV3L1, SYNCRIP, TAF15, TAGLN, TAGLN2, TALDO1, TAPBP, TARDBP, TARS1, TARS2, TBC1D4, TBL2, TBL3, TCEA1, TCERG1, TCHH, TCP1, TECR, TFB1M, TFB2M, TFG, TFRC, TGFBI, THAP11, THOC1, THOC2, THOC3, THOC5, THOC6, TIA1, TIAL1, TIMM13, TIMM21, TIMM44, TIMM50, TIMM8B, TKT, TLN1, TMED10, TMEM106B, TMEM109, TMEM165, TMEM33, TMX1, TMX3, TNPO1, TNRC6B, TOMM20, TOMM22, TOMM40, TOMM70, TOP2A, TOR1AIP1, TPI1, TPM4, TPP1, TPR, TRA2B, TRAP1, TRIM16, TRIM21, TRIM28, TRIP10, TRIP13, TRMT1, TRMT10C, TRMT61B, TRMU, TRNAU1AP, TRUB2, TSFM, TSLIG3A, TSLIG3B, TTLL12, TUBA1B, TUBB, TUBB4B, TUBGCP2, TUFM, TXN, TXNDC12, TXNDC5, TXNRD1, U2AF1, U2AF2, U2SURP, UBA1, UBAC2, UBAP2, UBAP2L, UBE2D3, UBL4A, UBR4, UBXN1, UFD1, UGGT1, UGGT2, UPF1, UQCRC1, UQCRC2, UQCRQ, USO1, USP14, USP5, USP9X, VAMP8, VAPA, VAPB, VARS1, VARS2, VASP, VAT1, VCL, VCP, VDAC1, VDAC2, VDAC3, VIM, VPS18, VPS26A, VPS29, VPS35, VPS45, VWA8, WARS2, WASF2, WDR1, WDR5, WDR77, WDR82, WNK1, XPO1, XRCC5, XRCC6, XRN2, YARS2, YBX1, YBX3, YIPF5, YME1L1, YTHDF1, YTHDF2, YTHDF3, YWHAB, YWHAE, YWHAG, YWHAQ, YWHAZ, ZC3HAV1, ZFR, ZMPSTE24, ZNF207, ZNF326
